Source: Rummagene, which extracts columns of genes from supplementary tables. Genes are given as human symbols even where the study used another organism, and not in the table's order.

Genes (7): CXCL8, GAPDH, IL1B, IL6, S100A4, STC1, VEGFA
Column: 41419_2023_5911_MOESM1_ESM.doc-0-Gene
Caption: cells with AG RNAex Pro Reagent (AGbio, Hunan, China), and performed cDNA synthesis with **1**  Supplementary material

Paper: PMC10318045
